Paper: PMC6686663
Gene lists read by software from the paper's tables and supplementary files (Rummagene). Names were converted to human gene symbols, whatever the organism studied; row order is not kept.

Column: v1.xml-Table_1-Gene
Genes (5): SLC32A1, LEP, COBLL1, CCNL1, GCKR
